Gene lists read by software from the paper's tables and supplementary files (Rummagene). Names were converted to human gene symbols, whatever the organism studied; row order is not kept.

Genes (5): IL17A IL17B IL17C IL17D IL17F
Column: 11926_2022_Article_1084.nxml--Family_member
Caption: Interleukin (IL)-**1**  Summary of IL-17 family members and their cognate receptorsIL-17AIL-17BIL-17CIL-17DIL-17EIL-17F

Paper: PMC9470681
